Gene lists read by software from the paper's tables and supplementary files (Rummagene). Names were converted to human gene symbols, whatever the organism studied; row order is not kept.

Genes (10): APOA1, FGG, PROC, FGA, KNG1, F2, APOB, ITIH2, AHSG, APOA2
Column: medi-99-e23563.nxml--Gene_symbol
Caption: Using CytoHubba identified hub genes, which satisfied top 10 of PPI network connectivity (Fig. **4**)  The description of top 10 hub genesFGAFGGITIH2AHSGAPOA1APOBF2APOA2PROCKNG1

Paper: PMC7738106
